Paper: PMC9673932
Source: Rummagene, which extracts columns of genes from supplementary tables. Genes are given as human symbols even where the study used another organism, and not in the table's order.

Column: KAUP_A_2047384_SM6216.docx-0-Name
Caption: Supplemental Material  Click here for additional data file
Genes (28): UBE2D2, UBE2W, UBE2J2, UBE2Q2, UBE2B, UBE2H, UBE2E1, UBE2N, UBE2S, UBE2J1, UBE2L3, UBE2T, UBE2A, UBE2L6, UBE2D1, UBE2I, TRAF6, UBE2M, UBE2V1, UBE2V2, UBE2E2, UBE2G1, UBE2R2, UBE2K, UBE2E3, UBE2D4, UBE2G2, UBE2D3
